Paper: PMC5568266
Source: Rummagene, which extracts columns of genes from supplementary tables. Genes are given as human symbols even where the study used another organism, and not in the table's order.

Column: 12881_2017_453_MOESM2_ESM.xlsx-NG16030093_ATX-Cai-agi_ATX-Cai--Gene_symbol; 12881_2017_453_MOESM2_ESM.xlsx-NG16030093_ATX-Cai-agi_ATX-Cai--Gene_symbol_1
Caption: the coverage was 100%. The percentage of the target region with mean depth > **2**  List of Variants in the proband. 29 variants were left after screening by the variants frequencies and synonymous status. (XLSX 26 kb)
Genes (21): LYST, SEPSECS, TSC2, DMD, CYP7B1, APTX, GALC, KCNC3, ANO10, MRE11, ARSI, PPP2R2B, ABCA1, HSD17B4, CACNA1A, TSC1, KIF1A, AP4B1, RNF216, SETX, COL18A1
